Source: Rummagene, which extracts columns of genes from supplementary tables. Genes are given as human symbols even where the study used another organism, and not in the table's order.

Genes (6): DDX6, DNAJA3, DCTN3, COPG1, OCA2, SMARCC1
Column: 41416_2024_Article_2879.nxml-Table_2-Protein; 41416_2024_Article_2879.nxml-Table_3-Protein

Genes (5): DNAJA3, COPG1, SMARCC1, DDX6, DCTN3
Column: 41416_2024_Article_2879.nxml-Table_5-Protein

Paper: PMC11589835
